Paper: PMC9525123 (part 1 of 2)
Gene lists read by software from the paper's tables and supplementary files (Rummagene). Names were converted to human gene symbols, whatever the organism studied; row order is not kept.

Column: jci-132-157649-s090.xlsx-S4_DEGs-Unnamed_6
Caption: Supplemental tables 1-18
Genes (1902): BUB1B, SRGAP2, TPP1, ATP13A3, HES4, TOPBP1, COX7B, TGFB1, GRINA, DEK, TRAPPC5, CNTRL, ATP5IF1, SATB1, HTATSF1, ATP10D, RALY, PRDX6, DEPDC1B, NDUFA11, CTSL, HNRNPLL, NDUFB6, CANX, PHB2, PUF60, MPC2, TBCB, TUBG1, ICAM2, GRB2, TRIM56, KLF3, VDR, SRSF10, ORC6, OTULIN, RPL41, SLC75A1, MYBL2, MZT2B, TFRC, TSC22D3, GABARAP, SAR1B, APOLD1, TOMM22, MRPS15, TIMM13, CD320, CDK6, H4C3, CISD1, JTB, IFI35, HSPD1, MRPL4, NDUFV1, CYB5A, STAT1, SPEN, RPL19, VAMP8, CCDC124, IER2, HAPLN3, HADHA, RAD21, PSMB7, LRR1, NME1, GIMAP5, CSF1, ATP5MC3, HNRNPAB, TUBA1B, RPS21, CDV3, UHRF1, MAGOH, COX16, CHST12, MVP, NR4A2, BCL2L12, RPL36, TESC, PSMB3, ZNF207, ABLIM1, C1QBP, MRPL23, ACOT9, NDUFB2, YEATS4, MXD3, SERPINB1, HSPB1, CENPK, TPM3, PKMYT1, IFI44, COPS3, SNRNP25, ADAR, COA6, PTPRJ, SRI, STX11, DTL, NUSAP1, SLC27A2, CCNB2, SNRPD3, PSMA4, PNISR, EEF2, GMNN, PIM2, TIGIT, ATP5MG, GOLGB1, DNMT1, PTGIR, ATP5MJ, LMO4, NDC80, EPS15, GOT2, SGK1, MX2, TNFAIP3, CD80, RNASEH2A, PDAP1, IRF4, PARP9, NDUFB9, PTPN7, NOP10, AREG, IER3IP1, COPS9, YARS1, BLM, ATP6V0E1, CD247, H2AC12, CKS2, ENSA, CNIH1, DLGAP5, CCND2, RICTOR, RAC2, MRPS24, SGO1, CDC6, RFC1, SNX5, GIMAP4, STK17A, SRP9, SAC3D1, DCPS, TRAPPC1, PLIN2, JMY, GNAI2, RIN3, SKA2, TRIM69, MAGEH1, RSRC2, MRPS12, SQSTM1, ACTN4, LAT, MYL12A, PPP4C, CYC1, CDK2, FEN1, TLN1, GHITM, NCAPD2, AGO2, AFTPH, KIF20B, FZD3, CCR8, TUFM, PHF19, HSP90AB1, RPS13, E2F2, RPL24, ACTR3, ITGAE, PRDX5, ASXL2, MZT1, SMC2, CDT1, SLC1A4, IRF7, LUC7L3, BAK1, CAPZA1, CD99, CD274, RPL39, GOLGA4, RPL14, INTS6, CHMP5, PRR5L, H1-3, ARL3, CST7, NELL2, HLA-B, LAPTM4A, MYL6B, RANGAP1, LY6E, CADM1, PSMD4, TMEM14C, BOLA3, H2AC17, RPL7, PDIA6, DYNC2I2, LAG3, TMSB4X, PCMT1, TRIM59, SNRPC, CUL9, MXD4, ETV7, CAPG, ABHD17A, CSNK1A1, ARPP19, CSF2, RPS28, RNF19A, CCNB1, BIRC3, CRIP1, H1-2, EFHD2, ATP5MF, RUNX3, CARD16, ARPC1B, SH2D1A, CCT4, VOPP1, N4BP2L1, KIF4A, HLA-DQB1, RAD51C, SCML4, SRSF9, NONO, NR3C1, ATXN1, TC2N, ZNRF1, TMEM50A, PDE7B, TUBB4B, MAD2L1, RPL26L1, CCNE2, GSTP1, MT-CO1, IL2RA, COMT, NEDD8, ANP32E, SLIRP, ATP1B3, HAUS4, KIF15, SUMO2, PRC1, SIAH2, DUSP1, HMGA1, CALM2, LYPLA1, BIRC5, RGCC, MRPL57, IFITM2, NCOA3, TAP1, CALCOCO2, PDCD4, ALDOA, JUNB, PSIP1, MRPL52, SRGAP3, TNF, FANK1, TUBB, EML4, PTGES3, H3C4, ASXL1, OSTF1, LCP1, MRPS6, C12orf75, CD200, FLVCR2, SLC43A3, DNAJC1, GNA15, NCAPG, NACA, ITGA4, CPM, PRKAR1A, ANXA6, UGP2, NPDC1, HMGB3, NAB1, HSPA1B, CLEC2D, LSM6, PCBP1, EMP3, S100A10, DYNLT2B, CD74, GDE1, RPL35A, PSMC3, BANF1, RER1, SYNE2, KDSR, SPTAN1, SH3KBP1, IZUMO4, CASK, PSMD14, YWHAB, ARGLU1, PYHIN1, ZC3H12D, PPM1G, AKIP1, HSPA1A, PSMD2, TIAM1, PBXIP1, LYST, C5orf24, DTYMK, RPS8, MRPL13, DNAJB1, PTP4A2, TMEM140, KIFC1, AHCY, ITPRIPL2, LSM2, HSBP1, PBK, PIN1, HLA-DRB5, FANCA, CIAO2A, SAMD9L, GRAMD1B, ANAPC15, MYADM, RPL28, HIF1A, RHEB, CCNA2, TRPS1, SNRPD1, APLP2, HLA-F, LMCD1, IL22, PSMD13, CDCA4, CYTIP, GBP2, CTSC, NDUFB4, TCF25, NFIL3, TIMCC, E2F3, USP1, B2M, CENPN, CDCA5, CKS1B, CEBPD, RFC2, USP12, CFL1, LGALS3, UBE2S, BATF, BRD7, COX8A, MCL1, HMMR, GATA3, NAA38, CCL3L1, PSMB10, HPRT1, MX1, JARID2, CEP55, POLR2E, RHOG, TNFSF4, SNRPA1, CLIC1, NPM1, CSK, NUP37, PKIA, POLR2G, MRPL47, HLA-A, MRPS16, SF3B4, RPA3, MASTL, TSPO, FOXN3, RPL39L, RGS1, RFTN1, UBXN4, RPS16, MBD2, CDCA3, ADGRE5, CPSF6, CENPA, PPP4R2, MRPS11, BTN3A2, ADAM12, TSHZ2, EPB41, DAZAP2, NIBAN1, MCM5, SLC2A3, SYT11, FUS, PTMS, AHSA1, GLRX5, HDIP1, BTLA, TXN, WEE1, TTN, FUT8, PTPN22, TGIF1, PFN1, ADTRP, RBM3, TIMM17A, WDR1, ZBTB10, CXCR5, TMBIM6, H2AZ2, REL, RAB11FIP1, ATP1A1, IGFBP4, IFI27L2, NUDT21, SSRP1, KLF2, USP36, FYN, RNF213, GLRX, SHMT2, LCK, PET100, GLCCI1, CMTM6, PLAC8, RNF114, CD4, PHPT1, PIM3, SHCBP1, HAT1, CYSLTR1, CAPZB, ITPA, ZMYM2, ODF2L, CD6, SYTL2, FOSB, NINJ2, CD3D, SMC5, MT2A, RPL10, SNRPB, ATP6V0B, CMC2, RPS12, CREB3L2, PYCARD, FLNA, RALA, BICDL1, PSMA6, RPS9, CELF2, RHOB, TPGS2, HAUS1, SP100, GALNT2, RPL23, DUSP4, PRELID1, POLR2K, NUDCD2, ATAD5, ZNF281, GEM, RPL31, SGO2, MIIP, LAIR2, EBP, RPA1, DDX39A, ATF3, HNRNPM, G0S2, GABARAPL2, H1-5, MELK, IL18R1, SET, SERPINB9, IRF2BP2, SMCHD1, RPL3, CD58, SURF4, NASP, SRGN, ZBTB38, CMIP, GTF2A2, RASGRP1, NRM, FABP5, SUCLG1, UBL5, SLC7A5, CDC45, MAP1LC3A, SPRY1, ATP5F1C, CCL5, FBXO5, NUDC, UQCR10, CMTM8, FAM111A, NCOA7, D2HGDH, PBDC1, APOBEC3C, CDC42, EGR1, CTNNB1, ACTL6A, CKAP5, CDC42SE1, ZCRB1, KIF5B, RPL8, HCST, GPBP1, UBE2L6, CTSW, IKZF4, BEX3, HNRNPR, FKBP5, CCR7, HJURP, RPA2, MMS22L, MRFAP1, DAZAP1, MAST4, ISG15, HIGD1A, TK1, IL12RB2, CLDND1, ETFA, PSMB1, MCM6, NDUFA1, HNRNPH1, RFC3, COTL1, XRCC5, CEP57, SELL, CXCL8, DPM2, SERF2, TIMM10, SESN3, DTHD1, APOBEC3G, WDR76, SELENOH, CENPX, H2AZ1, POLD3, YPEL5, NSD2, EIF3I, ISOC1, CASP1, ACYP1, YWHAH, KLRB1, MAD2L2, MND1, HLA-DMA, ARL6IP4, TNFRSF4, SUPT16H, TRIB1, UNC119, LDHA, SOCS3, EEF1A1, CISD2, SMARCA2, CD52, PARP14, TOMM6, OGT, ADAT2, SIVA1, H1-10, RPLP2, DDX11, RAN, DNAJA1, RPS19BP1, ABRACL, ECH1, HAVCR2, CCT3, BAZ2A, CYBA, FAM184A, LYRM4, SF3B6, LIG1, NCAPD3, CUTA, MT-CO2, GTSE1, CARHSP1, ATP5ME, SH3BGRL, RYBP, LSM5, SPCS2, SLC25A38, SUB1, H2AC14, SYNCRIP, P2RY8, LMAN1, ZDHHC12, NEU1, GK, VAMP5, GMFG, H2AX, LAP3, UBE2A, VDAC3, HLA-DQA1, MZT2A, SH2D2A, CORO1A, KPNA2, RGS2, OSTC, ACSL4, MRPL14, SLC25A5, ATP1B1, MBNL1, IMPDH2, ANLN, NEDD9, BRCA1, NUF2, TXN2, MT-ND2, HDGF, NSD3, TULP4, CTLA4, MDH2, BSG, TCF19, CSGALNACT1, RPL38, IL32, BASP1, PRMT1, PTMA, FAM107B, STAT3, RAB27A, PRR11, S100A11, RPS6, EIF4E, NDUFC1, CLSPN, OAZ1, SUMO3, ZBP1, MAGOHB, DCXR, SAT1, PSMA2, ALOX5AP, ARID5A, MCM7, IL2RG, NDUFA9, HADH, MCOLN2, ETFB, TMCO1, ATP5F1B, RPL27A, PSMB8, GZMK, NFKB1, CTSA, SLC5A3, LSM4, SPOCK2, MT-ND3, BRCA2, TUT7, TNFAIP8, HSD17B10, CIT, MSI2, UBE2Z, MTHFD2, HNRNPC, RPS27A, PMVK, UBE2T, POP7, GNLY, PLK1, RPS14, EIF3A, TOP1, UQCRQ, HMGN3, CIP2A, TOMM5, XRCC6, PLSCR1, SLA, HADHB, MRPL51, CALM3, KIAA0319L, PAK2, ACAT2, G3BP2, ACAT1, LAMTOR5, SLBP, CNN2, TMED9, MDH1, ICOS, SNF8, RPL18A, PTPRC, SERBP1, RCC2, RABL6, STAT5A, ITGB1BP1, PSMD1, ATP5MK, PSME1, KIF2C, RRM2, FANCI, ARPC3, MAN1A2, RPL6, RPS18, CDYL2, SKA1, SAE1, LGALS8, RHOH, VMA21, DUT, GPR183, CTCF, TNFRSF1B, RAB8A, TOX2, UBA2, LIMA1, NABP1, RPS3, DKC1, COX7A2, YBX1, PPP1CC, MT-ATP6, TPI1, ROCK1, SMG1, ACTB, TIMELESS, SQOR, ATP5F1A, CCT8, POLR3K, GTF3C6, CNOT6L, CTTNBP2NL, VIM, RDH10, ILF2, CD2BP2, PRR13, AURKA, CDK2AP2, H3C2, MALT1, SPCS1, IL12RB1, OAS1, LAPTM5, NUDT1, KIF11, NICOL1, NDUFA2, RPS11, DECR1, CD82, NEIL3, KIF23, NCAPG2, NDUFB8, WIPF1, DENR, USP15, ANKRD10, TOP2A, FCMR, RUNX2, PKM, SLC12A6, PTP4A3, MRPL27, ANXA11, HSP90B1, DCTN3, NUCKS1, SH3GLB1, RPS27L, PPP1R15A, COX6A1, SRSF4, TNFSF8, TMEM59, PGM2L1, SNRNP40, MAP3K1, CDKN3, ACP1, RPL11, NDUFAF3, PLAAT3, TGFBR3, MICAL2, LAMTOR2, SPC25, EEF1D, PAG1, SARNP, SPTY2D1, GAPDH, EIF3J, HSP90AA1, CD177, LPIN2, HLA-DRB1, CEMIP2, TOB1, MICOS10, VMP1, ARL4A, EIF5A, CENPE, ZEB2, SYNGR2, FTH1, CA5B, MSN, ARPC5L, FKBP11, DYNC1I2, ZEB1, DBI, TADA3, MRPS21, UBE2B, FRMD4B, TRAT1, RPL5, JUN, AHI1, RPL13, RPS5, SGPP2, RPL12, ARID1B, PSMG2, FKBP1A, MT-CO3, NDUFS6, ANXA5, TIMP1, ARHGEF12, EIF2AK2, TMEM123, FOS, RASGEF1B, RPS4X, GINS2, MRPL22, MRPL37, HINT1, CTSH, AKIRIN2, PFDN2, GSPT1, NT5C, RAD23A, DUSP2, CAP1, CDCA8, RAB33A, CRADD, PTBP1, GCHFR, NDUFB3, NDUFAB1, RAP1A, ESCO2, MZB1, E2F8, NCOR2, ILF3, STMN1, CSNK2B, NSF, RAB2A, MEAF6, CLIC3, CCDC50, STAT5B, LDHB, LIMS1, COX20, HNRNPA3, TACC3, RANBP1, FAM53B, CREM, DCK, SH3BGRL3, ARAP2, ITGA1, RFC4, CREBRF, HLA-DPB1, CCM2, CCNL1, DDOST, TPR, SEC61B, GBP1, GRSF1, DDX60, RPS15, ACP5, BAX, RBBP8, PRDM1, DDX17, MCM2, H3-3B, RORA, CCDC34, MACF1, FMNL1, VBP1, TMBIM4, CD63, PARP1, RPL15, HLF, LTA, TPX2, BRD1, COMMD4, SLF1, MCTS1, H3-3A, GZMA, ANP32A, SCAND1, PTPN1, METRNL, HIVEP1, TANK, OGA, NAMPT, LGALS9, HNRNPA1, H2AC11, SEPTIN7, SNRNP70, ASF1B, RPS29, TSPAN14, CCL20, ST8SIA4, RPL34, SEC11C, H2AC16, FNBP4, THOC7, AIP, CCR6, INCENP, TBL1XR1, UBC, SELPLG, POLQ, HIRIP3, TTC39C, RPS3A, DUSP10, BTG2, RPS10, SCAF11, TALDO1, DOK2, TMEM160, THEMIS, ADI1, COPRS, CHN1, TAGAP, RAB1B, PPM1K, HNRNPK, NAP1L1, ATP8B4, CHMP2A, NDUFA6, RPL23A, PSMA7, GPRIN3, RBBP7, KMT2A, RNF125, MFHAS1, COX5B, ZNF267, RPL32, PSMA1, ASPM, ZWINT, SMC1A, CENPW, HERPUD1, TMSB10, SRM, CCT7, ITGB3BP, BCAT1, NDUFA13, LSP1, PTPN13, CTNNAL1, TERF2IP, GNG4, ELAVL1, UQCRFS1, EML2, BUB1, TUBA1A, EIF4EBP1, RPL36A, CD79B, IL21, PRF1, SMARCB1, DCTPP1, ANAPC11, MT1F, LRRN3, VCP, ARPC5, SDF2L1, IFI16, MGAT4A, NBL1, MAP2K3, AP2M1, CITED2, AKAP13, GRAMD1A, ADSL, COPZ1, HDAC7, PDCD1, ITM2A, RTRAF, NDUFS8, YWHAE, PIK3R1, UBE2L3, ATP5F1E, SNRPA, MRPL18, LAYN, COMMD3, S1PR1, BAZ1B, PRKDC, TPT1, EBNA1BP2, B4GALT5, AKR1B1, CBX5, MIF, VPS29, ARPC4, MRPL28, RHOA, FURIN, NUTF2, PTTG1, CALR, CENPF, LSM3, ARHGDIB, CLEC2B, ZFP36L2, TNIP3, GLRX3, PHLDA1, HLA-C, RPL10A, ZNF292, STING1, CHCHD2, PMAIP1, CSNK1G3, UFD1, RPL29, VDAC2, HLA-E, NABP2, BHLHE40, SEC61G, SC5D, IFI44L, CD38, SP140, CDC25B, HCLS1, FANCD2, PRDX3, LY75, LRPAP1, ARID5B, PSMC5, PRDX1, CCSER2, TMEM167A, BATF3, IFNAR2, MEA1, POLR2I, IFI6, COX6C, ZBTB1, GPX4, AURKB, SHFL, SOX4, NAPA, LEPROT, NDUFS3, GADD45G, NHP2, SECISBP2L, HLA-DPA1, IQGAP1, TUBA1C, BACH1, BST2, CDK4, EDF1, PAICS, SMCO4, TRIM22, GDI2, EEF1B2, EWSR1, NDUFB1, MAZ, LMNB1, ITGB1, TRAF1, PSMD11, CEP152, PCLAF, LPXN, TENT5C, TYMP, ZC3H8, TASL, ADAM19, SYTL3, CORO1B, SEM1, NCAPH2, SDC4, RNF7, CBX1, BARD1, CD55, TMEM258, GALNT10, GGH, ATP5MC1, MYO7A, ADGRG1, NR4A1, ZNF410, ZFAND5, CD3E, RAB10, PPP2CA, ANK3, SAMHD1, RPS7, RAD51, S100A4, FOXP3, ECT2, SPDL1, NFAT5, ARPC2, AGFG1, PNKD, DYNC1H1, TMEM106C, CDCA7, PSMD8, UBE2C, CCT5, LGALS1, TKT, PAXX, PSMD9, LAPTM4B, C1orf56, TMX1, SUPT3H, MACROH2A1, NRBP1, SAMD9, RBX1, SNX9, GBP4, NDUFB10, LEPROTL1, RACGAP1, METTL8, PCED1B, TMPO, TAB2, IFI27L1, RPL27, CD84, RPS27, MAPKAPK2, CCT2, TOMM7, FAM177A1, RPL7A, TNIP1, VDAC1, MYCBP2, PPA1, GTF3A, DNAJB6, ERH, ATOX1, HS3ST3B1, CFAP20, HMGB1, JUND, POU2F2, EBI3, CCDC141, CDC20, STAT4, DNPH1, OASL, MAT2B, ZBTB32, SUZ12, IRAG2, JPT1, SLA2, MRTO4, RAD51AP1, PFKL, SPATS2L, SFXN1, PAFAH1B3, CCR5, LMNB2, WNK1, MDM2, TNFRSF9, DAPP1, STAM, BCL2L1, SRP14, SNRPE, UBE2N, GNG5, POLE3, RPSA, SLC4A7, ACAA2, MTCH2, MT1X, DRAP1, SRSF3, STIP1, FDPS, LBR, KCNN4, BRK1, NMB, TRAF3, DR1, HNRNPDL, SLC3A2, CD69, GZMH, PCSK1N, NOP53, TIPRL, CD59, DNAJA2, SKAP1, IFNG, PA2G4, SUMO1, CKLF, PMF1, RBM17, SMC4, UQCC2, IL2RB, IMMT, SLAMF1, DPYSL2, TSC22D2, NDUFB7, IDH2, ENO1, ARL6IP5, LHFPL6, KDM5B, CD83, SLC25A3, THRAP3, PSMC1, COA3, PGAP1, CCL4, GLO1, RAB9A, CD3G, ZFP36, PSME2, KIF14, RAP1B, DNAJC9, TYMS, OTUD5, TSPAN5, CLTA, RAC1, FNBP1, ATAD2, BPTF, ANAPC16, PLPP1, ARL6IP6, DUSP5, ATP5MC2, E2F1, XAF1, SMAP2, ATP5PO, NKG7, GGCT, CKAP2L, TOX, ATF7IP, RGS10, RBBP4, MRPL17, GART, PABPC1, MYL6, BUB3, EVL, GBP5, GALM, HLA-DRA, SSNA1, PARK7, GNB1, ID3, RPS17, CRYBG1, PPIH, STOML2, PMEPA1, PHACTR2, CENPM, HTATIP2, ARHGAP11A, CCNG2, RASAL3, CCL3, PCBP2, HNRNPF, MAF, CDCA2, ZC2HC1A, PHTF2, ISG20, RPL21, UBE2I, SDF4, KHDRBS1, AP3M2, PASK, IL1R1, ARMH1, CBLB, UQCRH, NT5C3A, RAPGEF1, EIF6, MRPL12, IKZF2, FKBP3, RABGAP1L, AGPAT5, PSMA3, POLR2H, RPS20, ZC3H7A, RNASEH2C, H2AC13, EEF1G, CDKN2A, CXCL13, PPP1R12A, DYNLRB1, ELOB, RNF181, DUSP16, ANXA1, GCNT1, ALG13, UQCRC2, SNRPG, ATP5F1D, NDFIP2, NHERF1, SGMS1, HERC5, IKZF3, DDX3X, HDAC1, NDUFC2, CACYBP, PPP1CA, RNASEK, PPIA, MARCKSL1, NBAS, AHR, NDUFA12, LSM7, PTGER4, EIF2S2, CCL4L2, KDM6B, MT-ND4, SMC3, CHORDC1, IGFLR1, JAK1, FOXM1, CCDC167, EZH2, COL9A2, FIBP, PDE4D, MAP4, MAL, GNG2, F2R, XPO1, PDCD5, EEF1E1, ALYREF, CPEB4, RTN3, CYRIB, SNRPF, WHRN, TNFSF10, GPR155, MRPL16, GSTO1, RNASEH2B, TLE4, GPR65, ARF1, LTB, ATP6V1F, ETS1, KPNB1, SPPL2A, GTF2I, COPE, C21orf58, CD7, TCEA1, RNPS1, VRK1, HNRNPD, ATG2A, COX17, C1orf162, RSRC1, RPL26, ZNF706, TP53INP1, RPS25, WDR83OS, CTSD, RHBDD2, SLC25A46, ARF5, SNRPD2, CD109, AKNA, CXCR6, BCAS3, DERL1, SMARCE1, MAP3K8, GNG8, IGFL2, PSMB9, PSMB6, COXFA4, C6orf62, HDLBP, SIRPG, CCT6A, IL7R, GIMAP7, STK4, VAV3, MCM3, UXS1, AP2S1, TTK, ANKRD28, MTHFD1, MCM10, GOLIM4, THADA, TXNL4A, CTSS, EED, PCNA, MIS18BP1, ZFP36L1, HMGN2, ZBED2, PHF6, COX7A2L, ANXA7, USP48, DCP1B, CDC123, ICA1, BBLN, HMGN1, PSME3IP1, RPLP0, ATP5PB, IFI27, NINJ1, CD96, PLGRKT, NUDT5, PELI1, RBMS1, NDUFA7, GALNT1, ACTG1, BACC1, PRDX2, AKR1A1, RAP2B, TXNDC17, NFKBIA, ANXA2, ADRM1, TAF15, UQCRC1, KAT6B, ENY2, KIF22, NCAPH, NCF4, PDE3B, DNAJC15, RPL13A, HINT2, ZNF282, SRGAP2C, CTSZ, NME2, SEPTIN2, MT-ND1, RPL35, CCDC107, PPP1R2, HSPH1, CFLAR, TIMM8B, TEX30, MT1E, MRPL11, PHB1, EXOSC8, CD2, KLF6, RHOC, F5, XRN1, ACOT7, NAP1L4, DHFR, RPL37A, SRA1, CD70, MRPS34, TMEM14A, PTPN11, MKI67, BLOC1S1, SPC24, HSPA8, RPS2, LITAF, TROAP, GMPS, FAS, HMGB2, KNL1, BTG3, RRM1, NDUFV2, UBE2D2, TTF2, CD44, RPL37, EEIG2, GADD45A, ELOC, PGK1, STK17B, CXCR3, TWF2, YIPF6, S100PBP, RAB5IF, HM13, CHCHD1, TCF7, ZNF331, S100A6, H2AC20, IL1R2, MCM4, RPL9, SARAF, SSBP1, SOD1, UCP2, PSMA5, SSH1, ISCU, HP1BP3, P4HB, RBPJ, CEBPB, HELLS, EPHX2, IFITM1, INPP5F, TCP1, PPP1R7, PSAP, HNRNPA2B1, IL10RA, POLR2J, CBX3, IL21R, PPP2R1A, IFT25, RUVBL2, SERTAD1, CDKN1B, SEC11A, RACK1, RPL22L1, STARD7, PNP, CKAP2, CENPU, FAM3C, EIF3E, TFDP1, PLK3, RTKN2, ID2, RPL22, GZMB, COX6B1, ATP5PF, ARHGDIA, UBA52, POC1A, ARL6IP1, POMP, FNDC3B, SRPK1, SFT2D1, RPS15A, ITPR1, RDX, UBE2V1, PRDM2, CREBZF, RPL18, RPL17, GADD45B, LRBA, FAM111B, NUCLEOLIN, CENPH, POLD2, ANP32B, BCL2L11, SAMSN1, CHEK1, DDHD1, MRPL20, DNAJC8, YWHAQ, TBC1D4, CHAF1A, NOP58, RPS23, CDK1, DIAPH3, LMNA, MT-ND6, ETNK1, HPGD, PSMD7, COX5A, FIS1, SMS, JAML, RPL30, MT-CYB, NFKBIZ, EPSTI1, CD27, ROMO1, CD81, AURKAIP1, GNB2, ARID4B, TPM4, H1-4, CCDC6, IPCEF1, HACD1, ENTPD1, CD40LG, IER5, YPEL2, SEC14L1, TNFRSF18, OXNAD1, PAIP2, EID1, CXCR4, COMMD7, RPL7L1, TNFRSF25, PGAM1, MYO1G, NDUFB11, VPS25, PSMB2, DAPK2, RPL4, MYL12B

Column: jci-132-157649-s090.xlsx-S6_DEGs-Unnamed_6
Caption: Supplemental tables 1-18
Genes (1879): PCLAF, MRPS18C, FEN1, HSPE1, TBC1D10C, MT2A, RPL35A, CIP2A, COMMD7, MT-ATP8, TNFAIP3, FANCA, PRMT9, GIMAP7, CNN2, CEP57, HEXIM1, SMC3, JUNB, SSBP1, CENPA, SETX, BOLA3, SEPTIN2, SNRPF, RPL36A, ERH, CD27, SELENOH, ENY2, IDS, PPP1R14B, CITED2, CCDC34, RAP1B, MELK, FKBP3, KTN1, NDUFB1, ARHGDIB, MPHOSPH9, MCM7, GUSB, BAG1, STAT5B, LMNB2, TFDP1, USP36, TMEM123, ACYP1, RPSA, MAGOH, COX5B, HNRNPAB, CPSF6, TAGAP, IFT25, FAAP20, ANKRD12, LSM3, SRGAP3, NASP, EPB41, YBX1, PMEPA1, NDUFB9, CKS1B, CMC2, DSTN, ZNHIT1, OGT, CFLAR, TSEN15, CENPN, CLDND1, CDKN3, CHCHD2, SELPLG, UBE2D2, NDUFS7, STAT2, MT-ND3, IFITM1, ITGA1, PTGES3, PSMA2, PPP2R5C, HSPH1, BAZ1B, NUCLEOLIN, AURKB, SAMD9, NBDY, GGA2, EIF5, RBCK1, ETNK1, ZYX, CDK6, MT-CO3, ATOX1, ORC6, FDFT1, GGCT, CTNNAL1, POLR2A, SUN2, MXD3, HSP90AA1, MCM4, PTTG1, TNFRSF18, CDV3, AAK1, RPS23, BUB1B, PUF60, TRAF3IP3, ATP5F1B, UTRN, ACTG1, CMC1, LSM7, RAB27A, CSNK1A1, ARF6, CD63, RPS10, SRSF2, PDIA6, CD5, SLC25A39, NUP210, COX4I1, RNF19A, TSPAN14, SF3B6, PRIM2, CYBA, GIMAP4, IFI44L, ATP6V1F, CEMIP2, RPL4, DLGAP5, MYADM, GBP1, RAN, BTG1, ANKRD10, RPL32, ARID4B, ITGAE, SOCS1, PKMYT1, CCT2, ARHGAP15, FOS, ATF4, IRF9, ODF2L, SLC5A3, NR3C1, S1PR4, TNFSF9, CHCHD1, MCM3, FAM177A1, DCTN3, ASXL2, BRK1, ATP6V0E1, PHIP, DUSP16, NUP50, TEX30, CCDC50, HRAS, TSC22D2, NFKBIA, EIF4A1, H4C3, DHFR, S100A6, GTF2B, EIF4A2, CD70, GCC2, RPL11, CHORDC1, RPS12, CHST12, PTBP1, SEC14L1, RESF1, PPIF, TNFSF10, CAPN2, HNRNPA1, CYC1, GZMA, DDX5, NDUFAF3, CENPL, TGFB1, FIS1, SAMSN1, PSMB1, MACROH2A1, IRF1, TOB1, BIRC5, VRK1, MRPL22, HSPA1B, ORAI1, TOMM5, PLK3, ANXA1, ATP2B1, IFIT2, RBBP7, KGD4, CXCR6, TNFSF4, TUT4, MKI67, TMSB4X, CALM3, GLRX3, EEF1B2, GBP5, TADA3, UBE2V1, UQCR10, TMEM167A, CDK5RAP2, RER1, SYNJ2, RPL35, CD151, ARPP19, TACC1, AP1S1, G3BP2, CKAP5, LUC7L3, TXNL4A, GLO1, HSPA8, ATP5F1E, ILKAP, PSMA4, VMA21, KLRB1, KHDRBS1, PGK1, MSI2, PSMB8, CD164, INO80E, SPCS2, EZH2, DPYSL2, IFI35, CD44, HSD17B10, SHFL, NDUFB3, BANF1, MIEN1, PHTF2, ANP32B, BTF3, RNASEK, SMARCB1, MYL6B, CNOT6L, ARIH1, IFIH1, AKT1, PSMB9, PSME1, CCP110, NFKB2, PDAP1, NICOL1, ATAD5, ZFP91, POLD3, COX16, GET3, N4BP2, WDFY2, CNOT9, GGH, SUB1, CYFIP2, XRN1, ATP5PF, TRAPPC5, NR4A3, NMI, SF3B5, RPL26, TPX2, RPL19, GPR183, SLIRP, SUMO3, RPS27L, ACAP1, GZMM, ATM, EIF4EBP1, SLBP, RPL26L1, ATF3, SYNRG, CHCHD5, HELB, UBE2M, TRA2B, ECH1, IL2RB, RPS14, JAK1, INTS6, C1orf35, CST7, HMGB3, MAPK1IP1L, TNF, REL, TOX, MSH6, AK3, NEU1, ODC1, NAP1L4, KLRC2, PSMA7, ARHGAP11A, MX2, MRPL23, CD74, EMP3, SMAP2, AP1S2, DNAJB14, OSTC, YY1, SOCS3, CHD4, TAF15, ARMCX6, KMT5A, PRPSAP1, HP1BP3, RPL18A, EXOSC8, SNRPE, HLA-DPB1, TNIP3, NOP56, IMPDH2, TNFRSF1B, DDX60L, CD82, JPT1, AURKAIP1, ITGB1, RPL14, NHP2, ISG20, RPS5, HTATSF1, PSMB6, GPBP1, LDLRAD4, ATXN1, RPL7A, NUP62, ECI1, PPP4R2, TPT1, NPM1, ANLN, DCTPP1, PRNP, EIF2S1, BLOC1S1, UBA52, CDK2, POLR2K, CDCA8, HIF1A, RPS17, VDAC3, CDT1, APOL6, RPL39L, ILK, KIF22, RPL10, EIF2AK2, AHR, C21orf58, PRRC2C, BAD, UBE2C, FKBP1A, PCNT, RDX, NCAPG2, KIF20B, GADD45B, PCBP1, DHX15, DNMT1, MRPS12, MLEC, GAPDH, CTSW, RPA1, E2F3, COMMD6, RPL29, ISCA1, VMP1, IKZF3, C1QBP, CIAO2A, ALDOA, NACA, PPIH, TMEM18, CENPE, EEF1A1, SCAND1, HAUS1, BTN3A2, UBALD2, CDC25B, SUCLG1, NUCB2, KIF11, PHLDA1, METRNL, CENPH, RPL37A, PRKDC, SMARCC1, MZT1, KPNA2, SERBP1, TIMM13, CFL1, SNRPC, VOPP1, PRP4K, MT-ND1, RALY, RPS21, FOXM1, DUSP2, KDM5B, BUD31, TUBB4B, CHD2, PRKAR1A, NUF2, ENTPD1, MCL1, LGALS9, STAT3, RACGAP1, ARPC2, RPS26, RFWD3, NKG7, PCSK7, IRF7, LAMTOR2, SNX9, CD226, ARF1, TCF7, PRF1, MRPL52, POP7, HAUS2, PTPN18, CTSC, ATP1A1, BARD1, PRDX3, ETS1, RBPJ, GTSE1, KIF14, SEM1, CAPRIN1, SMC1A, UBC, PTMS, RPS4X, PHB2, ARL6IP6, RNASEH2B, HLA-DMA, ASH1L, IFNG, NFATC2, BUB3, FXYD5, EIF3E, PARP1, ZCRB1, CCL5, GSTP1, HNRNPR, TXNDC17, RPL13A, HOPX, RFC4, CMPK2, GABARAP, NDC80, DCTN2, PPP1R7, HAT1, RPS6KA3, PPM1B, ARPC5L, MICB, NAB1, GMNN, CORO1A, UQCRH, MBP, CLTA, PTPRJ, TMED2, CCT6A, TUFM, ACOT7, DDX3X, RPS15A, PDE4B, STK17A, CD7, SRI, TXN, PSME2, BCL11B, PSMD2, COPZ1, MCM5, PSMD4, GBP4, MRPS6, MRPS34, IL2RG, UBXN4, ATP2A2, SUMO2, WSB1, NDUFA11, UBE2N, CCNB2, LSM4, RGS10, PKM, PHF5A, MX1, LUC7L2, CNIH4, PHF19, CDC14A, ELOB, EIF4EBP2, CARS1, CTLA4, ELL2, FRG1, RANGAP1, SP110, CSNK2B, NBL1, TMEM106C, MRPL51, ATP5F1A, ARGLU1, NSMCE3, ACP1, VAMP5, CDKN1A, DEK, C12orf75, NCAPH, GID8, GPR65, MANF, PPP1R15A, ELAVL1, RARA, CRTAM, CDC5L, SLC3A2, MIS18BP1, SNRPB, KIFC1, SPEN, GOLGA4, CDK1, MZT2A, HDGF, HLA-E, CCL4, RBBP4, RNF7, SUPT16H, GTF2I, XPO1, CCT5, MTHFD2, HELLS, SERPINB1, RPL36AL, ECT2, VPS37B, H1-3, DCAF7, CCND2, NDUFB2, TNFRSF9, GATA3, MT1X, TSC22D3, LAP3, CIAO2B, ITM2A, TPM3, DPY30, SPTBN1, CTSS, CNTRL, POLR2J, DDX21, MRPL37, SF3A2, GPX4, TMPO, RFC2, ITM2C, TUBA1A, CD47, MPC2, LSM6, CBX3, AP2M1, RPL10A, PBK, BRD7, RPS19, NFATC2IP, MRPL18, TSPO, CYB5B, MT-ND6, UHRF1, CD38, PRDX5, RPL3, ADCY3, PSMD14, CANX, PSMD11, HSPA1A, HNRNPK, RPL39, PRPS2, CARHSP1, CIRBP, IKZF1, PPP1CB, TAPBP, PRDM2, NOP53, NT5C3A, MT-CYB, ACTB, SRGN, TC2N, FTH1, MACF1, HNRNPM, TYMP, H3C2, BST2, IER3IP1, DPM2, ZNF331, DTL, MYLIP, FAM111B, MGAT4A, PLSCR1, SH2D2A, NDUFA13, GNG5, PARP9, MASTL, CNP, MPHOSPH8, CCNI, TCP1, MT-ND2, SAMD1, SRPK1, SAP18, BPTF, SARAF, RPL13, BRCA2, TRIM38, CAPNS1, YPEL5, HMGB2, USP14, EMC8, PIN4, PCM1, BIN1, COPE, CCNL1, DNPH1, TUBA4A, NDUFA6, CRIP1, YBX3, IVNS1ABP, CDC42, COTL1, GOLIM4, STIP1, GBP2, ZFAND5, MDM4, TIMM10, ZBTB1, RPL9, KMT2A, HSBP1, NDUFV1, GTF3C6, AMD1, EEF2, IL7R, SATB1, YWHAH, ITGB2, RPL5, MT-CO1, CBLB, ATP5PD, MAP2K3, MCUR1, HNRNPUL1, HLA-C, KLRG1, TRAPPC1, RCC2, H2AZ2, FURIN, RPLP1, MCMBP, SELENOK, COX6B1, IL32, CEP78, STMP1, CAPZA1, LYPLA1, SSNA1, PYHIN1, ENO1, CDK4, CEP152, GPRIN3, DYNC2I2, ID3, TIMM8B, CIB1, SCCPDH, NONO, SRSF3, KLRC1, CENPF, CCDC85B, SEC61B, TPI1, FIBP, PPIA, PPIB, FAM53C, CDCA3, OTUB1, CD3E, FYN, LCP1, BUB1, VDAC1, SMCHD1, ATAD2, SMC2, RRM2, RPA3, FKBP11, NDUFA7, MRPL13, SEPTIN7, E2F1, XRCC6, AIP, SYNE2, GTF2A2, ITGB7, FUT8, PTMA, TMEM14C, THEMIS, COX17, COX7A2, RAB8A, SUZ12, CREM, ADGRE5, IRF4, MIDN, AP2S1, CXCR4, ADRM1, SRGAP2, H2AC12, DNAJC15, PSMB2, HACD3, MT1E, C22orf39, PSMC3, CYRIB, HSP90AB1, RPS25, RHEB, PRMT2, CBX1, ARL6IP1, SLA, PCBP2, RALBP1, WTAP, RTF1, ILF3, ITM2B, PSMB7, RNF213, SNRPG, IFI27L1, TRANK1, CALCOCO2, HIGD1A, PNPT1, ORMDL1, RRP7A, H1-5, WEE1, DYNLRB1, POLR2H, ETFA, RANBP1, ATP5MC1, SFXN1, IDI1, PAG1, SAT1, LPIN2, CCDC167, RBM42, IQGAP1, MRPL57, RBX1, PHB1, DYNLL1, RAB3GAP1, POLR3K, ATP6V0B, PRPF38B, ITGAL, ZFP36L1, TMEM14A, USP1, ANAPC11, ITGA4, PGP, ACTR3, NUDT21, IRF2, ARPC1B, RNPS1, H1-10, SYTL3, PTP4A2, MRPL12, LRR1, PDE4D, RPL34, LIG1, SQLE, TCEA1, SKIL, CAP1, SERP1, ANAPC15, CHN1, NUB1, RPS18, GEM, TOP2A, SRSF7, SLC27A2, TMEM50A, BLM, ASPM, RPS3A, YEATS4, LTB, SPRY1, MDH1, ZNFX1, DDX39A, FAM107B, DAZAP1, H2AX, NFE2L2, PPP1R2, EDF1, CREBZF, TRA2A, COX6C, NFKBIZ, RPL27A, PIN1, NCAPG, ANP32A, SF3B2, CSRNP1, PFDN2, PTPN22, RAD51C, ID2, SRSF5, HIGD2A, NCAPD2, HNRNPA3, BTG3, NDUFA2, NFAT5, PARP14, HIRIP3, CYTIP, ZNF292, EIF2S2, TWF2, MYCBP, SRSF10, MRPS24, NDUFB6, GOLGB1, H2AC14, H3-3A, NENF, RBL2, COMMD3, STOML2, RGS1, DNAJA1, CACYBP, TSPAN5, HAVCR2, ASPSCR1, PCMT1, FTL, PPM1K, DDIT4, POLE4, DDX3Y, RPLP0, MDH2, RAB11B, PAIP2, MYO7A, HLA-DQA2, GPR174, GNB2, UBE2H, ATP5IF1, RNASEH2C, ACP5, CDKN2D, TCF19, CCNB1, CMIP, CDC42SE1, CCL3, FDPS, ZNF706, LMAN2, MRPL27, KNTC1, SPCS3, SHCBP1, UQCRFS1, RSRC2, ANP32E, EIF4E, KNL1, PRELID1, PAFAH1B3, CISD2, RPS4Y1, EXOSC9, TUBB, MRPL11, GALM, ATP1B3, DNAJC9, ARL4A, BCLAF1, MRPS11, PPIL3, CD99, RACK1, CALR, MYL12A, PRDX1, AKIRIN2, H2AC20, PSMD8, HM13, TTF1, SFPQ, CCT7, RICTOR, TRNAU1AP, PPP1R16B, RANGRF, OAS2, ARAP2, CSE1L, RAD51AP1, MRPS15, CXCL13, PSMA3, TANK, OGA, MIF, CD59, EIF3J, PSMB3, ITGB1BP1, RPL31, SRP9, RPL21, GALNT2, ANKRD28, CD55, AKNA, HDAC2, SPTAN1, NUFIP2, APOBEC3G, SLC1A4, TMEM14B, DCLRE1C, HNRNPH1, MATK, IFIT1, HLTF, TK1, TXNRD1, TIPARP, UPF2, RABL6, TALDO1, KIF5B, SEC11A, HLA-DRA, WNK1, ZRANB2, SLC7A5, EPSTI1, SGO2, ZDHHC12, RASGEF1B, PAPOLA, FKBP5, ACTL6A, ARL3, STAT4, XAF1, NUDT5, UBB, PARK7, LMNA, JAML, FAM174C, CAPZB, MT1F, ATP5PO, COX14, RAD23A, TPRKB, MRPL34, AHI1, EGR1, TAF7, PDE3B, NUCKS1, SAE1, MPST, PSMC1, CALM1, EID1, COX8A, EIF6, VPS29, THRAP3, CMTM6, HNRNPUL2, CKLF, LPIN1, LCP2, ITGB3BP, ABRACL, LCK, SPATS2L, GABARAPL1, RPS13, NDUFB4, TRAPPC2L, DRAP1, PRRC2B, CCDC124, SYNGR2, FLNA, MCM6, SMC4, RPL18, EIF3I, GNAI2, NR4A2, PPP4C, MICOS13, TARS1, NUDC, GLRX5, CEP55, GMFG, SLC25A6, HSPB1, MYL12B, SNX3, IFI6, ELF1, IFITM2, MT-ND4, KDM6B, UBE2B, ESCO2, ROMO1, FYB1, SNRPD3, CENPM, LSP1, CENPK, DIAPH3, CDC20, LAYN, SAMD3, ACAA2, SLFN5, SHMT2, PFN1, LIME1, TMBIM6, CKS2, PSMB4, NDUFS3, PRC1, RECQL, CTSD, DDX60, NDUFB10, KIF23, UBE2I, MYBL2, CLK1, NOP10, NCOR2, HNRNPLL, RPS2, OAS1, COX6A1, SMAD7, LGALS3, LNPEP, PYURF, DNAJB1, NFIL3, PRDM1, SRRM2, CD96, DDT, N4BP2L2, GMCL1, CYLD, COX5A, TMX1, ESD, SRRT, RPL12, NDUFC1, STMN1, UQCC2, NABP2, MT-ND5, HMGB1, UBE2T, CD8B, TMSB10, KLRD1, PNISR, NRM, HNRNPDL, SNRPD1, RPL22L1, PER1, CD2BP2, TP53, FAM111A, HBS1L, PHPT1, CD8A, SP100, PHF3, CD3D, BRCA1, CKAP2L, DTX3L, SRP14, UQCRQ, ACTN4, ADAR, RPS27A, NOP58, PLP2, PNKD, NKTR, ARL6IP4, RALGAPA1, RGS2, TMEM258, TTF2, MTCH2, PRPF40A, SOX4, ELOC, EEF1G, OAZ1, ATP5F1D, CGAS, ATG2A, OAS3, PMF1, TBCA, NCAPD3, MBD2, SKA2, FOSB, PSMA6, H3C4, ATP5F1C, TENT5C, N4BP1, EIF1, C1orf56, PCBD1, CASP8, CREBRF, SYNE1, GSTO1, HINT2, EMB, JARID2, C19orf53, ANXA2, RAB5IF, BTG2, EEF1E1, YME1L1, RAC2, CHMP2A, OSTF1, EIF5A, IMMT, TLE4, PSIP1, JUN, ADH5, HSPD1, LMNB1, CTSA, HADHA, RPL17, PPP1CA, MRPS16, NUTF2, MAD2L2, SERPINB9, TMEM59, MAT2B, RPL6, RPS9, OTULIN, CD2, CD84, SH3BGRL3, EPC1, CHMP5, TBL1XR1, PDCD5, EIF4A3, GLIPR1, LEPROTL1, HMGXB4, PNRC1, H2AC11, PIM1, ARPC4, HMMR, SNF8, IFIT3, DAD1, YAF2, SMARCE1, PSMD1, PLAAT4, ATP5ME, HLA-DQB1, SUMO1, MT-ATP6, PPP1R12A, DDX46, CTNNB1, UBE2A, IFRD1, NSD2, WDR83OS, SSR3, TERF2IP, ZNRF1, XRCC5, RUNX3, FUBP1, CCNA2, CLSPN, MTF2, ARF5, KIF2C, HCFC1R1, PYCARD, ZEB2, EVL, CLIC1, AGO2, GDI2, CCDC82, SKA1, ARID5B, HMGN3, ATP5MJ, METAP2, CD46, WDR1, R3HDM1, SLC2A3, HJURP, CLEC2D, ANKRD44, NTAN1, ATP5MG, RABAC1, TAGLN2, SYAP1, TPGS2, KRT10, SLC25A5, FAM3C, CELF2, MAST4, IFI16, FMNL1, TCERG1, RAC1, ARL4C, VIM, HMGN2, SSRP1, RGCC, NDUFS6, MCTS1, NME1, ICOS, SIRAL2, LIMA1, PSMB10, HMGN1, LITAF, CBFB, MAGOHB, IFI44, SNX5, UQCRC1, VCAM1, SNRPA1, PMVK, CSRP1, LRRFIP1, RUNX2, RPL7, ZFP36L2, CDCA7, PBRM1, MYO1F, EZR, USP18, SPC25, HERPUD1, ARHGAP30, NR4A1, HNRNPD, DUSP10, RPS8, NEDD8, NAA50, UCP2, IER2, IGFLR1, YWHAE, PDCD1, USP15, ITPR1, NDUFC2, TNFAIP8, SF1, MAP2K2, MSN, CHAF1A, HELZ2, RPL22, GSPT1, VDAC2, RPA2, PSMA1, GSDMD, ZFP36, HCST, RTRAF, APOBEC3C, ATP5MC3, RPS16, LSM8, BATF, RPS3, FOSL2, RBBP8, CENPX, AKAP9, MYL6, PABPN1, CD52, TRAT1, NDUFB11, TUBA1B, APMAP, TUBA1C, BIRC3, KLF6, NDUFB8, PLAAT3, CCT8, ISG15, H1-4, UQCR11, HLA-DRB1, CD6, BICDL1, SET, CNBP, JUND, POLR2G, RNF181, SOD1, UBL5, PDCL3, TOP1, ARHGDIA, TPM4, RAD21, ARPC3, NUDT1, MLLT3, JOSD2, CD48, NFKB1, AP1M1, MZT2B, PSMD7, CAPG, KATNBL1, CTCF, PTPRC, TOPBP1, CDK2AP2, TRIM28, SPTY2D1, IER5, DUSP5, SERF2, DUSP1, CCL4L2, IDH2, RRM1, STK17B, UBE2L3, DBI, TESC, STAT1, SRSF4, UPF3A, PIK3R1, PRDX6, RHOH, PTPRA, TROAP, COA3, UFD1, NME2, MEAF6, RPS20, HNRNPC, HSPA5, COXFA4, GTF3A, MSH2, ZWINT, RNF125, CCR7, TMEM107, OXNAD1, BACC1, TRIM59, RPS19BP1, H1-2, RPS6, TIGIT, IDH3G, MBNL1, EVI2B, PTGER4, COX7B, PSMC5, LMO4, LBR, AREG, SIRPG, ILF2, PIM3, HDAC1, DDB2, NAPA, ETFB, LAGE3, CD247, DGUOK, H3-3B, UBE2R2, PTPRCAP, NAP1L1, EMD, COX20, SGO1, MAD2L1, S100A4, MICOS10, DDA1, P4HB, HINT1, DDX11, PRDX2, LIMS1, BHLHE40, WDR76, PMAIP1, YWHAQ, COMMD4, SPOCK2, NDUFS5, ALOX5AP, HSP90B1, PSMD9, RILPL2, SERTAD1, LYST, RHOA, UQCRB, PSMC4, YWHAB, NDUFB7, DNAJC8, SEPTIN11, LAMTOR5, HMGA1, PTPN1, SNRNP27, RBBP6, CDCA4, LDHB, TSPYL2, PDCD4, SCAF11, DNAJB6, UBA2, HPRT1, EWSR1, SDF2L1, NUSAP1, CASP2, USP34, GNLY, LSM2, AGFG1, ATP5MK, TOMM20, TMUB1, HDIP1, PFKFB3, ATP5MC2, PA2G4, VPS13C, SNRPD2, SEC61G, DUSP4, RSRC1, RALA, ALYREF, MTHFD1, CYCS, PCNA, LDHA, PGAM1, CD81, PABPC1, PNN, NINJ1, LY6E, NUDCD2, RAB11FIP1, SIVA1, TXNIP, ZNF683, CDC123, CFAP20, DDX17, HADH, RPL30, GMPS, GPR171, RPS28, BBLN, SQSTM1, RPL23, NDUFA12, ASF1B, SLTM, RORA, HLA-DQA1, WBP4, TMEM160, PPP1R10, TKT, DCK, TAP2, PDS5B, PLGRKT, RTN3, PPDPF, ATRX, TXN2, AHCYL1, CLEC2B, TAP1, CENPW, SYTL2, RPLP2, ATP5PB, RPL37, POLR2I, FABP5, SNRNP40, RBL1, ZBP1, FUS, RNF187, CALM2, HNRNPF, FBXO5, GZMH, BCL2L12, CD28, UBE2L6, KLF2, AKAP5, PPM1G, GLS, SAMD9L, IFI27L2, NFKBID, NCAPH2, NAA38, CASP4, NIBAN1, MYH9, H2AZ1, PSMG2, CCT3, TAX1BP1, RIGI, HNRNPA2B1, SLA2, DUT, EIF3A, JMJD6, EED, MCM10, HLA-A, GNB1, YIF1B, MDM2, AKR7A2, CHEK1, BAX, S100A11, SAMHD1, SDCBP, MRPL28, ANXA6, OST4, COPS3, LAG3, TFRC, EFHD2, NDUFAB1, DTYMK, PATL1, KPNB1, TGOLN2, MT-ND4L, TLN1, TTC14, CBX5, SRSF9, FANCD2, FAM133B, CCL3L1, XBP1, DCP2, SBDS, NUP107, POLR2J3, RSRP1, POLR2E, HERC5, LPXN, NDUFA1, CARD16, ECHS1, PPP1CC, FANCI, SNRPA, MCRIP1, SMS, CKAP2, TRIM22, PPA1, NDUFV2, MEA1, OASL, PDS5A, AUTS2, SPN, DCXR, SLC38A2, KHSRP, CENPU, ARL6IP5, PHF11, S100A10, CCT4, GINS2, ATP5MF, PET100, IRF2BP2, RPL28, SNRNP70, RPL8, SPC24, NDUFS8, RBM38, ACAT2, CAST, RSAD2, GZMB, POMP, LGALS1, CXCL8, ADAM19, VBP1, LSM5, VPS28, CDCA5, SLC25A3, SNX10, SP140, ARPC5, RPL23A, ENSA, UBE2S, SH2D1A, SYNCRIP, SRRM1, SARNP, GALNT1, CD3G, TACC3, DYNLT1, BRD2, RFC1, TYMS, GZMK, CDKN2A, CD69, RFC3, NAMPT, HLA-DPA1, RPS11, ZC3HAV1, SLC20A1, AHNAK, MAZ, ANXA5, EBP, SNRNP25, TPR, PSMA5, KIF15, RBM17
